Paper: PMC7664669
Source: Rummagene, which extracts columns of genes from supplementary tables. Genes are given as human symbols even where the study used another organism, and not in the table's order.

Column: ijms-21-08371.nxml--Gene
Caption: with normalization with the glyceraldehyde-3-phosphate dehydrogenase reference gene. The primer list is described in **Table 1**  Primers used for real-time PCRIL-17AIL-17FK6K16GapdhSOCS1SOCS3
Genes (5): IL17F KRT16 SOCS3 SOCS1 IL17A
